Paper: PMC7810540
Gene lists read by software from the paper's tables and supplementary files (Rummagene). Names were converted to human gene symbols, whatever the organism studied; row order is not kept.

Column: SRT2021-8819896.nxml--Mapped_gene
Caption: atrial cardiomyocytes, which is essential for providing a substrate for AF to develop [30]. **Table 6**  Published data from the GWAS catalogue of relevant SNPs associated with AF in PRHCASZ1ASAH1LINC01426TBX5AC007686.4, LINC01629CASQ2CREB5MYO18BAC078923.1LRMDA
Genes (7): ASAH1, CASQ2, CASZ1, CREB5, LRMDA, MYO18B, TBX5
